Paper: PMC12563643
Source: Rummagene, which extracts columns of genes from supplementary tables. Genes are given as human symbols even where the study used another organism, and not in the table's order.

Column: ijms-26-10119.nxml-Table_1-Gene
Genes (5): CDK4, CD274, CDKN2A, EGFR, PDGFRL

Column: ijms-26-10119.nxml-Table_5-Gene
Genes (8): NOS2, CD274, CDKN2A, GAPDH, PDGFRL, EGFR, ARG1, CDK4
